Paper: PMC9109226
Source: Rummagene, which extracts columns of genes from supplementary tables. Genes are given as human symbols even where the study used another organism, and not in the table's order.

Column: v1.xml-Table_2-Antibody
Genes (9): CCR1 CCR2 CCR5 CD14 CD19 CEACAM8 CX3CR1 FCGR3B NCAM1
